Paper: PMC3637829
Source: Rummagene, which extracts columns of genes from supplementary tables. Genes are given as human symbols even where the study used another organism, and not in the table's order.

Column: 1471-2148-13-88.nxml--Unnamed_1
Caption: conserved block totals identified by Gblocks and parsimony-informative character totals are summarized in Table **2**  The data partitions used for phylogenetic analysis12S16SATPase6ATPase8CytBCOICOIIND1ND2ND3ND4ND4LND6MAM4N4NN4SN4A
Genes (10): MT-ATP8, MT-CO2, MT-ND1, MT-ND3, MT-ND4L, MT-ND2, MT-ATP6, MT-ND4, MT-ND6, MT-CO1
